Gene lists read by software from the paper's tables and supplementary files (Rummagene). Names were converted to human gene symbols, whatever the organism studied; row order is not kept.

Genes (8): KMT2C FGFR3 ZFP36L1 KDM6A GANAB STAG2 TP53 ARID1A
Column: 13059_2020_2230_MOESM1_ESM.xlsx-Table_S4-Table_S4_List_of_significantly_mutated_genes_identified_by_MutSigCV_algorithm; 13059_2020_2230_MOESM1_ESM.xlsx-Table_S5-Unnamed_1; 13059_2020_2230_MOESM1_ESM.xlsx-Table_S6-Table_S6_Association_between_top_10_frequently_significantly_mutated_UTUC_genes_and_muscle-invasive_status; 13059_2020_2230_MOESM1_ESM.xlsx-Table_S9-Table_S9_Association_between_top_10_frequently_significantly_mutated_genes_and_DNA_methylation-based_clusters_in_UTUC_samples
Caption: tissues. Detailed clinical and pathologic characteristics of the cohort are reported in Additional file **1**  Additional file 1: Table S1. Clinicopathological tumor features of upper-tract urothelial carcinomas samples used for the study. Table S2. Association between clinical variables and patients progression-free and overall survival. Table S3. List of somatic mutations identified in the whole-exome sequencing of upper-tract urothelial carcinomas (n = 30). Table S4. List of significantly mutated genes identified by the MutSigCV algorithm. Table S5. Mutual exclusivity and co-occurrence analysis for the 10 most significantly mutated genes using the one-side Fisher’s exact test. Table S6. Association between top 10 frequently significantly mutated UTUC genes and muscle-invasive status. Table S7. Association between UTUC RNA unsupervised clustering and clinical variables. Table S8. Subtypes of UTUC samples using consensus molecular classification of muscle-invasive bladder cancer. Table S9. Association between top 10 frequently significantly mutated genes and DNA methylation-based clusters in UTUC samples. Table S10. Association between clinical variables and DNA methylation UTUC based clustering in samples with EpiC-low and EpiC-high signatures. Table S11. List of differentially methylated regions (DMR) using hypomethylated probes in FGFR3-mutated UTUC cases as compared to FGFR-wild type samples. Table S12. List of genes with promoter CpG islands methylation in UTUC tumor samples. Only those with a frequency higher than 10% are reported. Table S13. Association between UTUC EpiC signature and clinical variables in TCGA bladder carcinomas cohort. Table S14. Association between significant mutations of UTUC and supervised TCGA DNA methylation based clustering. Table S15. Association between mutation and copy number contributors and iClusters

Genes (7): ZFP36L1 KMT2C KDM6A FGFR3 ARID1A STAG2 TP53
Column: 13059_2020_2230_MOESM1_ESM.xlsx-Table_S5-Table_S5_Mutual_exclusivity_and_co-occurrence_analysis_for_the_10_most_significantly_mutated_genes_using_the_one-side_Fisher_s_exact_test

Genes (789): TMEM179 HMX2 CDCA7L HOXC12 DIO3 IKZF1 TCERG1L RSPO1 EOMES ZNF132 FOXI2 RASL10A PRLHR PHYHIPL ABHD12B CASR ZFP28 FAM20C ZFR2 SDK2 FAM131A WNK4 LDLRAD4 ZNF529 GNG4 PRSS3 SLC24A2 ANPEP OPCML PTH2R NEFL CNTNAP5 AIFM3 CHST3 PHF21B IGSF21 ITGA8 HBQ1 GPR158 MOS CLVS2 NR5A2 ESRRG DEUP1 RAB34 GNAO1 TM6SF2 SCN3B B4GALT1 KCNA4 IQSEC1 ZKSCAN7 ADCYAP1 DSG2 CHDH GHSR NKX2-4 SHISA3 GDNF WT1 GAMT PDX1 TBC1D30 CPNE8 TRIM65 CPT1C FLI1 GABRB2 ZNF518B PARP6 MDGA2 L3MBTL1 KCNC3 C1QL2 NRG3 STARD4 PRDM16 HOXC10 IRX2 POPDC1 PRKCQ KCNA3 BOLA2 DYRK2 NTRK3 PCDH10 GRP CHST8 CDH3 PEAR1 RUNX1T1 FOXE1 VWC2 RALYL ZIC5 AGBL4 PCSK1 CDO1 ADHFE1 AKAIN1 UNC5D VENTX GALNT9 TCF24 FAM163A EML1 SOX17 GALNT13 PLK5 ANKRD45 ACSS3 ADAMTS5 CYP1B1 RTN1 DRC1 GABRA4 C14orf39 DLK1 HOATZ CRISPLD1 BRSK2 SYPL2 FOXI3 THNSL2 LY6H UNCX DRGX GALR2 ST6GAL2 PRDM5 PRMT8 ACTL6B SLC2A14 GDF6 CFAP100 CTPS1 GLB1L3 SCGN CLDN11 LAMA1 IGSF9B SLC32A1 VSTM4 ADCY4 GJA4 STMND1 SLC35F1 LIN28A CACNA1E GRM6 TLX1 TJP2 RASGRF2 NWD2 NEFH PAX1 QRFPR GAD2 KCNJ2 ANXA2R FAM135B IGF2BP1 ELAVL2 TMEM229A CFAP144 SMIM43 GLRA3 CTNND2 ISL1 COL25A1 TXNRD2 MT1E WIF1 GABBR2 NID2 ANKRD63 SLC12A5 PNPLA5 PHOX2A GRIA2 BCL2L10 KCNK9 SKOR2 DLX2 KCNV1 EN2 PHLDB2 EBF3 LMX1A TDRD5 ADRA1B TBX18 FMN1 PTPRG DYNLT5 GATA5 DDAH2 SMC1B TAC1 HMX3 TMEM132E NSD1 ZNF300 CFAP161 TMEM132D ZNF471 CH25H DPP6 UGT8 ADRA2B POU4F2 MTNR1A NKX1-1 KCNA5 RELN ACRBP PAX7 ANKRD53 RIC3 GSC2 PPP1R14A FEZF1 SNX32 DMGDH IRAK3 LAYN VSTM2B FZD10 NETO1 DBX2 HOXA9 DMRT2 GALR1 EDNRB PAPOLB GPR78 MEIOB AJAP1 NR2E1 ST8SIA5 KCNK10 ZNF454 CCK ZFP37 PIEZO2 METTL24 ISL2 COL26A1 RARG LIMD2 SLC13A5 DAW1 ADGRA1 TMEFF2 ZFPM2 ZNF382 EVX2 NDRG2 GSX1 EPHA5 TDRP FAM107A ADAMTS16 SHISA9 ASPG NKX6-2 TSPYL5 IRX1 RGS22 LYPD5 FOXF2 PRKG1 POU4F1 C3orf62 CDIP1 ZNF502 AGAP1 WDR86 SPEG HOXC9 TUBB6 WNK2 EYA4 SAMD3 NKX2-2 MAL PHOX2B NTSR1 CNTNAP2 CLSTN2 KIAA1755 RPL39L AFAP1 KCNE3 CFAP74 MMP16 SLC9A3 TUNAR HS3ST4 OLIG3 CFAP65 DNAH11 DNAH9 IRX4 BEGAIN FGF12 SLC6A5 MYO3A ST8SIA3 FGFR1 RTEL1 USP44 BOLL SERTM1 RBBP8 ZNF75A HIF3A MYOD1 BARX1 GSC NPBWR1 TOX NKX2-1 ADCY1 XKR4 NTMT1 SYT2 RUSC1 TCAF1 CDH2 ALX1 TMEM106A GFRA1 SFMBT2 PLCH2 BNC2 BCL6B ELAVL4 C1QL1 HOXB13 TTC34 NCAM2 SLC16A12 MYLK BNC1 SOX1 GPR139 CCNA1 DPP10 ZDHHC1 BMP4 ELOVL4 NMBR DRC11 TMEM108 COL1A1 VAX1 F2R TMEM215 STK32B GRIN3A PACS1 HTR4 EPHA10 SLC6A15 KCNN2 CNIH2 SFRP2 TCF15 STXBP6 DOK6 H1-5 RGCC KCNIP4 MEGF10 DSC3 CDC25B FOXC2 KCNH8 HSPA1L DSCAM DNAJC6 ATP10A NKAIN4 ZNF135 NRN1 GREM1 SORCS3 PCDHGB7 TMEM101 KCNK12 H2AC13 MEI1 PGAM5 ECRG4 PYGO1 TRIM71 KCNJ6 UNC5C PTPRT SIGIRR FEZF2 EN1 COL4A1 TRPA1 RBPMS2 TNFRSF19 ZFP3 BARHL2 LMO1 NPTX2 TXNRD1 DNAH8 HOXA6 OLIG2 DMRT1 PEX5L TMEM132C MCHR2 SOX11 GATA4 RXFP3 ZNF418 DLX6 SUSD5 TLX2 GPR150 POU3F3 RYR2 OLIG1 HTR1B IRS2 SHANK3 CKB SPON1 ZNF667 CNTLN PDGFRA FOXA2 ZNF560 UNC80 PTPRN SIM1 IRX6 SP9 B3GAT2 BNIP3 NTSR2 SLC6A2 HOXA7 SPEF2 OGFRL1 CHODL NIM1K BHLHA9 GDF7 MT3 HS3ST3B1 SALL3 ACAN NLGN1 WNT2 CLIC6 PENK GPR26 COMT MEIOC NELL1 SYN2 CADPS PRDM14 BHLHE22 PUS3 HHIP ZNF671 PROKR2 GABRG3 HCN1 ELMO1 VASN ODAD2 FAM162B SLC35F3 FBXL7 H2BC9 CFAP46 RARRES2 SPAG6 ALDH1A2 HAND1 TMEM171 TEAD2 ST6GAL1 NPAS4 HS6ST1 HHEX ITPRIPL1 HTR1A TAFA4 CLDN3 FGF2 HPDL TAL1 NKX2-8 APBB1IP SOX14 SH3RF3 FAIM2 MT1A LEF1 GLT1D1 SDHAF1 PIK3R5 HOXD10 PACSIN3 SHISA6 SOX8 CHST9 TMEM196 SOX18 ONECUT1 CADM3 BHLHE23 ADAMTSL3 CPXM1 CD320 LRRC55 ZSCAN12 DBX1 THEM4 NEUROG1 ARHGAP20 HBM TBXT NKX2-3 GABRA5 ST6GALNAC5 ADGRV1 SULT4A1 SYNM ZSCAN18 STAC EGFLAM CYTL1 FBLN2 CHCT1 NTM RAB12 GJD2 NCR3LG1 CXCL12 MADCAM1 ZFP42 FOXB1 PXDN LOC728392 ANKRD34B CPPED1 MSX1 KCNA1 MAJIN SLC60A1 POU4F3 LRIG1 HYDIN SLFN12L CD40 FOXD3 PDZRN3 ZIK1 GSTM2 KIT SMIM17 ASCL2 KCNMA1 ADCY2 SNCA TRPC6 ELAVL3 ZMAT4 SLC6A3 NKX6-1 CHAT RBP1 AMER2 IRF8 HOXD13 LHX5 EDN3 PAX3 UTF1 SSTR4 KHDRBS2 PTGDR INSM1 PCSK2 BSCL2 TF ZNF662 ZNF236 MMP24OS CCDC178 SALL1 GFRA2 SETBP1 TMEM176B NAT16 SLIT2 MICU3 TCF4 NRG1 ADD2 KCNH5 VAV3 CDH11 ADGRD2 ADCY8 HSPA1A STOM ZIC1 HSD17B7 FIGLA DMRTA2 SLC18A3 TP73 RBFOX1 ADAMTS20 CBLN1 PLPPR5 ACVRL1 IRF4 MTMR7 CDK6 WDR72 RAX FBXO39 FMN2 MLNR LBX2 HS3ST2 FOXB2 KCNQ5 PROM1 VGLL2 ID4 SFRP1 MESP2 COL4A2 GALNT17 EBF2 FLT1 TRIL ABO TAFA5 CIDEA BCAT1 PAX5 C12orf42 RYR3 HAND2 CDH8 BCAN SCUBE1 NKX2-6 DACT2 NRIP3 HS3ST3A1 ROBO3 GRIK3 TMEM91 SERP2 GLIPR1L2 VSX1 SLC2A2 SGK1 SPHKAP SHISA2 ADRA2C DTX1 FBN2 LHX2 ZNF835 ASCL1 NINL SRRM4 C8orf88 IRF7 EBF1 FAM184B LRAT SLC6A11 SLC35F4 PLIN2 CRMP1 PNMA8A ALX4 TWIST1 NEFM OTP ZDBF2 APCDD1L ASIC2 CLDN6 SORCS1 TRABD DCHS2 LURAP1 FBLIM1 ANKRD60 CCDC81 SLC47A1 MAGI2 ADAMTS10 PITX2 ADRA1D ZNF582 MAP1LC3A TLX3 GNE SLITRK5 ZNF875 DNM3 RAC3 CDX2 MKX CDH4 PALM CSMD1 CHGB EIF5A2 SLC19A3 CHRNA4 TBX20 TBX5 GBX2 TNFSF11 ADRA1A CACNB2 GALNTL6 SIX6 SPSB4 VAT1L LRRC4 CALCA ZNF578 CBLN4 CTNNA2 PDE9A CCDC177 GABRA2 C5orf52 CENPV PCDHGB5 CAST RAPGEF5 PER1 CCDC181 KIAA1217 NKAPL FNDC1 CYP4X1 SNAP25 PCDH8 CNTN4 TMEM200A TRPC4 CALN1 H2BC18 PTF1A HMGCLL1 C12orf56 ZNF112 ZNF334 AMIGO3 TMTC1 CHL1 ZSCAN1 HOXD9 CLXN CA10 ZNF432 TNFRSF10D AKR7A3 VSTM2A ZNF177 PTGFR ICAM4 PHACTR3 PDE3A
Column: 13059_2020_2230_MOESM1_ESM.xlsx-Table_S12-Table_S12_List_of_genes_with_promoter_CpG_islands_methylation_in_UTUC_tumor_samples_Only_those_with_a_frequency_higher_than_10_are_reported

Paper: PMC7780630
